Source: Rummagene, which extracts columns of genes from supplementary tables. Genes are given as human symbols even where the study used another organism, and not in the table's order.

Genes (10): TLR5 TLR6 TLR3 TLR10 TLR8 TLR1 TLR7 TLR4 TLR9 TLR2
Column: cells-14-00933.nxml-Table_2-Unnamed_0; cells-14-00933.nxml-Table_3-TLR

Paper: PMC12191370
